Paper: PMC9307482
Gene lists read by software from the paper's tables and supplementary files (Rummagene). Names were converted to human gene symbols, whatever the organism studied; row order is not kept.

Column: 41591_2022_1883_MOESM3_ESM.xlsx-SuppTable_2_-_2_VAF_Events-Unnamed_1
Caption: The Lothian Birth Cohorts (LBCs) of **1**  Supplementary Table 1: Cohort information. Supplementary Table 2: Complete list of unique variants detected at 2% VAF, including the maximum clone size (VAF) for events in all participants. Supplementary Table 3: Complete list of unique fit CHIP variants at 2% VAF. Supplementary Table 4: LiFT-Filter variants fitness estimates. Supplementary Table 5: Damage predictions for all single-nucleotide variants. Supplementary Table 6: Variants with a frameshift or termination mutation below 2% VAF. Supplementary Table 7: Survival analysis on the effects of maximum VAF and clone growth speed. Supplementary Table 8: Target genes of the ArcherDX VariantPlex Myeloid Panel. Supplementary Table 9: Sequencing quality control metrics. Supplementary Table 10: Known CHIP mutations
Genes (23): CBL, CBLC, CEBPA, ZRSR2, ASXL1, JAK2, DNMT3A, SF3B1, EZH2, RUNX1, STAT3, BCOR, TP53, BRAF, CDKN2A, BCORL1, GATA2, PPM1D, LUC7L2, TET2, KMT2A, NF1, RAD21

Column: 41591_2022_1883_MOESM3_ESM.xlsx-SuppTable_5_-_Damage_Prediction-Supplementary_Table_5_Damage_predictions_for_all_single_nucleotide_variants
Genes (22): PTPN11, ZRSR2, RAD21, SRSF2, U2AF1, JAK2, NF1, PTEN, LUC7L2, BCORL1, SH2B3, BCOR, CBL, GATA2, DNMT3A, KRAS, ATRX, TP53, ASXL1, TET2, U2AF2, SF3B1

Column: 41591_2022_1883_MOESM3_ESM.xlsx-SuppTable_6_-_0_02VAF_FS_Term-Supplementary_Table_6_Variants_with_a_Frameshift_or_Termination_mutation_below_2_VAF
Genes (7): ASXL1, LUC7L2, PPM1D, TP53, DNMT3A, SRSF2, STAG2

Column: 41591_2022_1883_MOESM3_ESM.xlsx-SuppTable_8_-_Target_Genes-Supplementary_Table_8_Target_Genes_of_the_ArcherDX_VariantPlex_Myeloid_Panel
Genes (11): CBL, ABL1, CALR, ASXL1, BRAF, BCORL1, ATRX, ANKRD26, BCOR, CBLB, BTK

Column: 41591_2022_1883_MOESM3_ESM.xlsx-SuppTable_8_-_Target_Genes-Unnamed_1
Genes (11): CBLC, CDKN2A, DCK, CEBPA, CUX1, CXCR4, DDX41, DHX15, CCND2, CSF3R, CDC25C

Column: 41591_2022_1883_MOESM3_ESM.xlsx-SuppTable_8_-_Target_Genes-Unnamed_2
Genes (11): EZH2, FLT3, GATA2, ETNK1, DNMT3A, IDH1, GATA1, GNAS, ETV6, HRAS, FBXW7

Column: 41591_2022_1883_MOESM3_ESM.xlsx-SuppTable_8_-_Target_Genes-Unnamed_3
Genes (11): KMT2A, KDM6A, JAK3, KRAS, MAP2K1, JAK2, LUC7L2, IKZF1, MPL, IDH2, KIT

Column: 41591_2022_1883_MOESM3_ESM.xlsx-SuppTable_8_-_Target_Genes-Unnamed_4
Genes (11): MYC, PHF6, NF1, NRAS, NOTCH1, PTPN11, PTEN, PPM1D, NPM1, PDGFRA, MYD88

Column: 41591_2022_1883_MOESM3_ESM.xlsx-SuppTable_8_-_Target_Genes-Unnamed_5
Genes (11): SMC3, RPS14, RAD21, RUNX1, SETBP1, SLC29A1, SF3B1, SH2B3, SMC1A, RBBP6, SRSF2

Column: 41591_2022_1883_MOESM3_ESM.xlsx-SuppTable_8_-_Target_Genes-Unnamed_6
Genes (9): TP53, U2AF1, STAT3, XPO1, WT1, STAG2, TET2, U2AF2, ZRSR2
